Source: Rummagene, which extracts columns of genes from supplementary tables. Genes are given as human symbols even where the study used another organism, and not in the table's order.

Genes (5): ACAA1 ACAA2 ACSL3 ADH4 ALDH2
Column: ACEL-23-e14256-s001.docx-1-Gene_1

Genes (16): ATG3 ATG4A ATG4D BECN1 IFNA1 IFNA10 IFNA14 IFNA2 IFNA21 IFNA4 IFNA5 IFNA8 PRKAA1 ULK1 ULK2 ULK3
Column: ACEL-23-e14256-s001.docx-3-Autophagy

Genes (15): ACP2 ACP5 AGA AP1G1 AP4E1 ATP6V0A1 ATP6V0A2 CLN3 CTSA CTSG CTSL LAPTM5 MAN2B1 MANBA TPP1
Column: ACEL-23-e14256-s001.docx-3-Lysosome

Genes (15): AP3D1 AP3M2 AP3S2 ASAH1 ATP6AP1 ATP6V0C CTNS CTSC CTSK CTSS CTSZ GLA IGF2R NAGA SORT1
Column: ACEL-23-e14256-s001.docx-3-Lysosome_1

Genes (15): ARSG CD63 CD68 CLTB CLTC GALNS GBA1 GGA3 GM2A HYAL1 LAPTM4B LGMN PPT1 SLC11A2 TCIRG1
Column: ACEL-23-e14256-s001.docx-3-Lysosome_2

Paper: PMC11464120
